Paper: PMC6861384
Source: Rummagene, which extracts columns of genes from supplementary tables. Genes are given as human symbols even where the study used another organism, and not in the table's order.

Column: fimmu-10-02644.nxml--PRRs
Caption: PRR families can have both protective and pathogenic functions in EAE, depending on context (**Table 1**)  Functions of pattern recognition receptors (PRRs) in the EAE model of multiple sclerosisTLR1TLR2TLR3TLR4TLR6TLR9NOD1NOD2NLRP3NLRC3NLRX1NLRP12MAVSRIG-IMDA-5MICLDCIR2Dectin-1
Genes (16): CLEC12A, TLR3, TLR4, NLRX1, IFIH1, NLRP3, NOD2, MAVS, NLRP12, TLR9, TLR6, NLRC3, NOD1, TLR1, TLR2, RIGI
